Paper: PMC11870845
Gene lists read by software from the paper's tables and supplementary files (Rummagene). Names were converted to human gene symbols, whatever the organism studied; row order is not kept.

Column: mmc1.xlsx-Supplemental_Table_1-Unnamed_2
Genes (116): ACE ACP2 AGPAT1 AIF1 ALDH1L1 ARHGEF25 ARL17A ASH1L ATAT1 ATF6B AVIL B3GALT4 BACH2 BAG6 BIN1 C4A C4B C6orf47 C9orf72 CAVIN1 CCDC158 CCDC6 CCHCR1 CD2AP CDK2AP1 CHERP CIMAP1B CLEC16A CLPTM1 CLU CORO1A CYP21A2 CYP24A1 DCUN1D1 DDX39B DGKQ DYRK1A EEF1AKMT3 EHMT2 FAM180B FERMT2 FKBPL GGNBP2 GPNMB GRN GTF2H4 HOMER2 HSD17B8 HSPA1L ID1 IL7 KEAP1 KNTC1 LRRC34 LRRC37A MAPK3 MAPT MED12L MICA MMRN1 MPV17L2 MTCH2 MXD3 MYNN MYO19 NCAPH2 NEK1 NME4 NUP160 NUP42 OGFOD2 PDE4A PICALM PILRA PIP4K2C PLCH2 PLEKHM1 PPT2 PREX1 PRRC2A PSMB8 PSMB9 PVRIG RESP18 RMI2 RNF114 RPP21 SANBR SART1 SCAF11 SCFD1 SH3GL2 SKIC2 SLC12A5 SLC35E1 SLC9A8 SNCA STAT3 STAT5A TAP1 TAP2 TAPBP TBX6 TNXB TOMM40 TOP3B TSFM TUBD1 VARS2 WHR1 ZBTB22 ZFP36L1 ZNF229 ZNF746 ZNF774 ZSCAN23

Column: mmc2.xlsx-Supplemental_Table_2-Unnamed_2
Genes (83): ACE ACP2 AGPAT1 AIF1 ALDH1L1 ASH1L ATF6B B3GALT4 BACH2 BAG6 BIN1 C4A C4B C6orf47 C9orf72 CAVIN1 CCDC158 CCDC6 CD2AP CIMAP1B CLEC16A CLPTM1 CLU CYP21A2 CYP24A1 DCUN1D1 DDX39B DGKQ DYRK1A EEF1AKMT3 FAM180B FERMT2 GPNMB GRN GTF2H4 HOMER2 HSD17B8 ID1 IL7 KEAP1 KNTC1 MED12L MPV17L2 MXD3 MYNN MYO19 NCAPH2 NEK1 NME4 OGFOD2 PDE4A PICALM PILRA PIP4K2C PREX1 PRRC2A PSMB9 RESP18 RMI2 RNF114 RPP21 SANBR SART1 SCAF11 SCFD1 SH3GL2 SKIC2 SLC12A5 SLC35E1 SLC9A8 SNCA TAPBP TBX6 TNXB TOMM40 TOP3B TUBD1 WHR1 ZBTB22 ZFP36L1 ZNF229 ZNF746 ZNF774

Column: mmc3.xlsx-Supplemental_Table_3-Unnamed_2
Genes (81): ABCA7 ACE ADA APLF ASH1L BACH2 BAG6 BIN1 BRD2 C9orf72 CAVIN1 CCDC144A CCDC158 CD2AP CIMAP1B CLEC16A CLEC2D CLU CXCL16 CYP24A1 DCUN1D1 DDX39B DGKQ EML2 FBLN5 FERMT2 GEMIN7 GPRIN3 GPX3 GRB10 HCLS1 HSD17B8 HSPA1A HSPA1B IL7 IP6K3 KNTC1 LRRC37A2 MMRN1 MPV17L2 NDUFAF2 NFE2L1 NKAPL NUP42 NUP54 OGFOD2 P3H4 PDE4A PICALM PILRA PPP3R1 PTK2B RMI2 RNF114 RTF2 RXRB SCFD1 SCIMP SH3GL2 SKIC2 SLC12A5 SLC35E1 SLC9A8 SMARCA4 SNCA SPNS3 TAP1 TBX6 TCOF1 TEAD2 TMEM87B TOMM40 TOP3B TUBD1 WDR46 ZCWPW1 ZFP36L1 ZNF746 ZSCAN16 ZSCAN23 ZSCAN9
